Gene lists read by software from the paper's tables and supplementary files (Rummagene). Names were converted to human gene symbols, whatever the organism studied; row order is not kept.

Genes (1807): H3C4, SLC44A1, PES1, SMAP1, PLP1, PBX3, NNAT, ROBO1, ZNF791, CDK8, SERTAD4, PTPRS, TLE4, PPP4R3A, DYNC2H1, PRRX2, FAM181A, TMEM9B, GPM6B, FXYD1, LFNG, LRBA, BRD1, CCNB1, TMEM205, TLCD3B, TASOR, CAMKV, INSIG1, RPS27L, RAB5A, TOX3, ATP1A3, SKIC3, CNN2, ZNF124, TRIP12, PPA1, PPM1K, MINDY3, PDLIM1, ACVR2B, IFITM2, SFRP1, SHC2, MRE11, PRTFDC1, ABRACL, PREP, ECT2, RPAP2, MYL6, PPP5C, NUDT4, DSEL, PPFIA2, ZBED4, CITED2, COL9A1, PPDPF, TSHZ2, SGCE, PCDH9, AADAT, ZFHX4, CTNNB1, EZH2, ID4, LPAR6, B2M, ODF2L, RALGDS, SET, HABP4, PARVA, ACO1, ZNF302, WDFY1, BMP4, GOLM2, SLC25A17, PTX3, RPS4Y1, ANKRD17, TMEM167B, PLOD2, DLST, SERPINH1, EPS8L1, FILIP1L, ITGA6, NCAM1, OBI1, ABLIM1, TRAF4, METRNL, CALR, COL1A2, DCX, PDGFRB, N4BP1, PDIK1L, LRRN1, PTCH1, ASCL1, AAK1, NETO2, HERPUD1, APC2, ADGRG1, INTS1, ZNF500, SULF2, UBC, TCTN3, METTL18, LRRN3, UBR5, RFX4, DDR1, FH, FABP7, FAM177A1, PCSK1N, MAGI1, SIAH2, ARV1, CRISPLD1, ZNF217, SDC2, UBE2D1, EPB41L2, ZSCAN9, NDUFA13, ATP6V1A, RGS2, RPA1, ENAH, UBB, ACAA2, TSPO, IQGAP1, ZMYM5, CALCB, CCDC80, RGS16, FGF9, SRSF6, TOP2A, BPTF, STMN4, CAMSAP2, TRIM16, SNAI2, PPP2R5E, TPT1, EIF4G3, SETD2, FABP5, RNF24, B4GALNT4, SELENOW, PEG3, BGN, PLPP3, HSPA5, RUSC1, IGBP1, DHRS3, PTBP3, ID3, SEC31A, TGFBR1, SUCO, FAM13A, CCDC174, MAPK3, KCNIP4, LIAT1, EMX2, RTN1, ATF7IP2, PPP1R14B, COTL1, C1orf52, ID1, STRADB, FARP1, TIMP3, MTLN, RBM14, EDNRB, RHOB, ZEB1, SDC1, OLFM1, IDS, IGDCC3, ZFC3H1, PHTF1, NBPF10, DLK1, ZFAND5, SOBP, DNAJB1, TBL1XR1, CIB1, PIMREG, MOB3A, SLC35B2, MAT2A, VANGL2, RPS26, CLASP2, ROCK1, KAT6B, SMARCA5, NR2F2, PLTP, TRIM33, MN1, SOX2, RAB26, NSRP1, TMOD3, COL9A2, TES, PEMT, GNAO1, CSNK2A2, MED13, CRTC3, PRRC2C, NEUROD1, KIF21A, FOXC1, ECEL1, LOXL1, CHMP2B, BRSK2, ZBTB18, GADD45G, MXRA8, WDR48, RNF130, ANXA2, CLSPN, H2AC17, TARS3, FAM133B, TMEM123, RASD1, BTG2, SOX12, MINDY2, ID2, NKIRAS2, DDX6, ASCC2, TUBB4A, SS18L2, ATP2C1, SLC25A13, SLC5A6, ADGRA3, ANKRD26, TOB1, GTF2I, TRIM4, SLC3A2, MT1F, ESF1, SNAI1, ABAT, MEX3A, TRAPPC6A, EGFL6, GATA2, FKBP14, FJX1, STAG2, ELAVL2, STX12, KCTD12, H2BC11, NEO1, ZNF3, MYC, RC3H2, GPATCH2L, TNRC6A, DHX57, MGP, DGCR8, ECPAS, CRYM, SHPRH, TANC2, MT1G, MAB21L2, H1-10, UTRN, LBH, INSM1, IER3, NLRP1, DENR, HNRNPH1, TP53BP1, HSPA8, NBEA, NFASC, HOXB3, AGO2, AMOT, BOC, DCP1A, RNF182, CHMP1B, VPS37B, CCL2, TRIM24, TTYH3, EVI5, GSTT1, GOLIM4, HOXC9, NHLH1, TAOK3, BASP1, PRKCSH, FGFBP3, LIMA1, FBN1, FNIP2, CHD4, PTDSS2, LENG8, CXXC5, BLTP1, EHMT1, HOXA7, TMEM50B, ATP5MF, RUFY3, UBE2S, TAOK1, INTS15, H2BC21, THOC1, MORC3, BTBD10, ATCAY, INA, CDKN1C, CKAP2, IFRD1, PRDM2, LIN28B, PDIA4, PRDM8, PSMG4, TRPS1, MT-ND2, CCDC167, SPRED1, TMEM43, HEXIM1, SMCHD1, HIPK2, QKI, WIF1, CCNL1, FAP, CTHRC1, CNDP2, SUGP2, TUBB6, S100A10, JUNB, ARMCX6, GFRA1, RBM6, PCDH17, XPR1, APOE, ATF4, DAPK3, MIS18BP1, ZIC1, RTN3, NREP, PJA2, ENO1, DNAJC11, FAM174C, ELAVL3, ZNF292, LHX1, B3GAT2, TPBG, CDC42EP4, AP2A2, KMT2B, TEFM, CMTM7, ARHGAP11B, SUN2, NR2F1, DENND2B, SYNC, TPST1, WDR86, PEA15, FN1, RPS21, GDI1, CEP57, PTPRZ1, RCOR2, FAT3, CNRIP1, HBG2, HOXB5, SH3BGRL3, ZBTB37, CNTNAP2, PGM2L1, LDHA, DLX2, SRGAP3, LTN1, NRDE2, HLA-A, EPS15L1, KLF6, NUAK1, VMP1, TMEM208, FBXL5, HMCN1, PGAP1, G2E3, SATB1, IFI27L2, SEH1L, MACROH2A1, PRDX1, MARK2, APPL1, MTF1, KIF1B, REEP3, ENC1, PRP4K, RC3H1, CAST, IARS2, OAT, UBE2G2, SKAP2, KIAA0319L, VARS1, TNRC6C, SFRP2, SEMA6A, ZNF618, SCD5, TBCK, NHLRC3, MPDZ, SST, MKI67, TUBB2B, MYO6, MEST, NFIA, TFAP2A, TRIB2, CD81, HNRNPUL1, ATM, CLDN5, SLC25A36, SLC25A26, NECTIN3, WASF2, PIM1, MARCKS, OSER1, PAX6, TMEM243, RBM26, MCM3, TTI2, METTL1, PRKDC, LIN28A, PRR3, SMAD5, LHX2, OSR2, DPP8, PPP1CA, KLF3, UNCX, CARS2, PPME1, HDAC6, CCDC71L, GPR19, CDK5RAP3, COL6A2, SLC22A17, GLB1, NASP, CSNK1E, NPAS3, RNF126, ZNF669, PGF, ZYX, CCDC66, H4C3, H2AC12, CDC42EP5, JUN, TBCA, TMEM176B, ADM, PRTG, RARRES2, CDON, PYCR2, C1QL4, EFNB2, SEPTIN3, GTF2IRD2B, GABRB3, PIGC, AP1M1, SCUBE2, NPDC1, VPS72, WIPF2, ANP32E, DCAF13, DLL3, SETX, RAB18, PHACTR2, FAM53C, DCLRE1C, CTNNAL1, DPYSL3, FAM107B, GCC2, TRMT10C, KMT2A, KDM2A, CDK6, OTX2, HERC2, LUZP1, SLK, PCDH18, ADGRV1, CACYBP, IL11RA, ZNF518B, TTC28, SDCBP, POFUT2, CAMK2B, SDCCAG8, BIRC5, MTMR4, EBF3, MLLT11, PMAIP1, SCUBE1, AURKAIP1, NELFB, NDFIP1, ENOPH1, PAXBP1, DMRTA2, RPS29, VCAM1, ANKRD36C, MLLT1, CD276, MCL1, SOCS3, SENP7, SAP30, DMKN, SERTAD3, LIX1, GALNT1, ACAT1, STK25, TP53, ZFP36L2, FLRT2, ZSCAN18, NOVA1, TAL2, ANKRD6, DLX1, FRYL, GOT1, MAGI2, CDH2, EDN3, STMN3, CXADR, MACO1, MT-ND4L, SACK1D, PSAP, SHROOM3, MYL9, RAB11FIP2, TWIST1, S100A6, CBX8, SEC16A, TNKS, HMGA1, WASF1, EMC6, CSRNP3, CBS, NCAPH2, MAD2L1BP, HELLS, USP22, ZFPM1, LUM, MRPL43, CDK1, RPUSD1, TENT5A, CNTFR, GABARAP, RILPL1, DHCR24, SPP1, DST, ZFTA, HES5, POLR3E, GNAS, MLF1, AHNAK, ITM2C, VCAN, COL9A3, ZDHHC3, CDK13, DLL1, BCL7B, PARM1, TRIM28, CLDN11, FNBP1L, FHL1, H2BC12, SLC37A3, ZNF320, KDM5A, CNOT6, CDC25B, AUTS2, HOXB8, MRPS12, JUND, HOXB4, TPM2, IDI1, SSBP3, ATF3, PTMS, BAZ1A, LTA4H, FRMD4A, BUB3, GSPT1, APLP1, IFITM3, CHD3, ASF1A, TBC1D5, ZNF92, JAKMIP2, RASL11B, HIF1A, KDM5B, FNDC5, CD46, ALX4, ALX1, RELN, LRRC75B, HUWE1, NKX6-1, PCOLCE, MTCL2, IGFBP4, ASXL3, TUBB4B, IGF2BP3, RTKN, CCDC71, CCN2, APC, PKM, AKT1, EIF5A, AGTPBP1, EGR2, UBR4, EEF1G, STOX2, DDIT4, LASP1, C5orf24, XBP1, NRARP, YARS1, LGALS1, BST2, HBA1, SPAG9, SLC12A2, HMGB2, TTC3, SPATS2L, SYNE2, TMEM132A, USF2, STRN3, SOX4, SGK1, CCDC88A, BCAN, CDC5L, HOXB9, DLGAP5, PDLIM4, HOXB7, PBX1, SLC1A3, KLHL23, ZNF91, MSMO1, RND1, XRCC2, HOXC8, POU3F3, ZFP36L1, RBFOX1, ZFP36, TMEM163, FRZB, RHOT1, NAV1, APP, CXXC1, MLX, CEP55, FCF1, PDCD2L, CCDC181, DICER1, THSD7A, CDC42EP1, RANBP1, DVL1, BOD1L1, DPYSL2, CA14, EVL, ASH2L, NOC2L, AURKB, REM2, LMCD1, NUFIP2, DKK3, ARMCX3, DLG5, FGFR1, LRRCC1, NTRK2, PACC1, LRRC41, ARIH2, CD99, KLF4, NCOA3, EPHA4, NSD1, FADS1, CBLB, HBB, RPRM, ACAT2, TGIF1, CCNT2, PRSS23, TRA2B, MT-ND1, DUOX1, HSP90B1, CACUL1, ZMYM2, BACH1, ITSN1, C18orf32, NTRK3, ITGB8, ZNF608, FLRT3, HSPA6, ZNF578, TMEM119, ZNF536, NCSTN, ASAP2, PIK3R3, ITGB1, MOSMO, PLXNB2, TTC32, CAMK2D, MDFIC, KLF13, KIAA1958, HOXA4, HBZ, MEIS2, TUT4, GIPC1, JMJD6, USP1, SLC29A1, ZFX, PLPPR3, TFDP2, ADGRL2, ZNF232, TAB2, DOCK7, KTN1, RBP1, RHOD, MTUS1, SPARC, CEP170, SETBP1, CENPE, SULF1, CNTN4, ANKRD36, FIBIN, HLA-B, LDB2, FBLN5, ADAMTS6, SPC25, PAG1, FBLIM1, CLDN4, TMEM97, NUSAP1, SEMA3A, IER2, MSI1, POU3F2, PRDX3, LAMB2, DCAF5, RAD9A, PCBP4, MDFI, ZNF827, ZWILCH, RSPO3, NEUROG1, UBE2Q2, FREM2, FXR1, AOPEP, MAP4K5, GPATCH2, CHST2, TMEM106B, FAR1, SMS, CACNA2D1, ENHO, ASMTL, RERE, SALL1, GSTK1, SIRT3, IARS1, PEX14, BMP7, KMT2C, PLXNA1, MBNL2, CDK10, MFGE8, SCG3, GPC3, OGG1, EVA1B, DNAJC19, HMGCS1, PAIP1, B3GNT5, DNM2, CERS6, HIGD1A, CSKMT, H2AZ1, ZNF787, KIF11, USO1, RFX3, COL1A1, JPH4, CCN1, HNRNPA0, MLLT3, H1-0, RFK, TCF12, RALGPS2, AGFG1, GADD45B, LDLR, SOCS1, CHGA, RBBP8, HOOK2, REX1BD, ALCAM, CRIP2, STMN2, ICMT, MBD2, TCEAL7, NPTN, KCNMB4, LRP2, MIA3, ARG2, EIF4EBP1, PTEN, CBFA2T2, MTFP1, MID1, SIRAL2, HADHA, RTL8C, GJA1, DNAJB2, CAMSAP1, RRBP1, KLF10, MAFB, VEGFD, N4BP2, TOP2B, COL11A1, CAMK2N1, PRMT2, SACS, PPM1B, PIK3R1, ARL17A, WDR74, SRRM4, ATP6V0A1, FRG1, EFHC1, KLC1, CPE, AHSP, EGR1, SLC39A10, ELAVL4, APH1A, SPRY1, TRIP11, ENPP2, GSTM3, MT-ND5, DEPP1, ALDH1A3, VCL, C1QL1, CCDC112, REC8, ARC, EXOC4, COL18A1, KIF5C, NFIB, PCLAF, DDX17, MEOX1, ARHGEF40, ZKSCAN1, HBA2, DMXL2, GSN, NEUROG2, LRRC17, PRRT2, GPATCH4, C21orf58, CFAP298, ARL4D, MAPK8IP2, PLXNA2, DYNC1I2, NES, PLK2, H2AX, ST18, KPNA4, PIBF1, SPIN1, BAIAP2, EZR, HYPK, CREB3L4, MGAT4B, POU3F1, FBXL12, RFC4, LZTS1, SCUBE3, NPHP3, MAPT, PLAGL1, RBM4B, ACTC1, POLR2J3, PPFIBP1, SP5, RRN3, ITGAV, GSE1, SNX3, IER5, ZNF37A, MAP2, UTY, RBM33, GABARAPL2, RPRD1A, NICOL1, BMPR1B, DLC1, ELMOD3, NKAIN4, GLI3, ABHD3, IP6K2, DBN1, TSC22D1, KBTBD6, SPEN, CREB5, NUDCD3, LSAMP, KMT2E, FOSB, PRRC2B, MGST1, CLEC18B, FAM171A2, SERPING1, WNK1, TNFAIP6, SOX3, ASH1L, CRMP1, RUNX1T1, HERC1, FAT1, RGMB, VEZT, STARD7, RUFY2, KIAA1586, LTBP4, TLK2, GPC4, LIMCH1, MVD, MKS1, CTSK, RHOBTB3, HSPA2, LIMD2, EPHB2, GGH, CAPN6, SUPT20H, SERPINE2, RYBP, DUSP14, LAPTM4A, RBMX2, TPM1, EPB41, PHF20L1, MFAP4, SKIL, COL12A1, H1-3, EIF5AL1, CASC3, UBALD2, MAP4K4, ROCK2, TCF3, DUSP4, HSPA1A, ERCC6L2, CRNKL1, ERV3-1, CLK1, ORC6, MPRIP, TMEM176A, ARL6IP1, TPM4, RPL36, ANGPTL1, HBS1L, IGFBP2, PHYHIPL, CEP97, CEMIP2, MED27, ZNF106, RETREG2, ARHGEF12, ZNF667, PAIP2, COL3A1, NRN1, GAD2, FMC1-LUC7L2, ANKRD12, TSPAN13, NCAPD2, ZSWIM6, KLF12, PLPPR1, SMIM18, PLK1, SOX9, WLS, LHFPL6, RANBP6, MCM7, NELL2, ALDH16A1, SCML4, LNPEP, MSL1, H2AC6, ACACA, NIPBL, EXT2, GOLGA4, ARIH1, VIM, MPPED2, MYO9B, ZIC2, LAMA1, GAS1, RABGAP1, SLC38A2, UCHL1, CASK, CELF4, DACH1, DPY19L3, HNRNPU, NKAIN3, RGMA, RMND1, SLC2A3, HMGN2, FOXP2, TMF1, GPANK1, OS9, POLR1C, GAP43, SCRT1, ELP6, CTNND1, PTBP2, CXCL12, SAT1, LITAF, ZNF503, TNRC6B, ENO2, NPTX2, MAP6, PRKACB, H3C2, ZNF814, UGP2, GEM, ST6GAL2, MT2A, RPL31, EMP3, HBE1, TCEAL3, ZIC4, PABPN1, IRX2, REST, PPP1CB, SMG1, FBLN2, MT-ND6, DBX2, PDGFRA, SOX6, HAPLN1, NPY, PHC2, HES1, MAGED1, OSBP, CHD8, HOXA3, RAB24, TCF7, MAP1A, BAMBI, HOXA2, MDM4, ANK2, PPP1R9A, YPEL5, KLHDC8B, CANX, HSD11B1L, NFIL3, OLFML3, AMOTL2, SLIT2, DUT, YIPF4, SMC6, LMO4, MCM5, IBTK, ATXN2L, LRRIQ1, LAMP5, PAM, IFT74, HP1BP3, SLC25A25, ZBTB20, HSPA1B, AP3M2, ANK3, TUBB2A, SSBP4, SGO1, COIL, NFKBIA, SOX21, PHLDA1, HOXC6, ZC3H8, KDM6B, BCL7A, MED17, PKIA, RPGR, CSTPP1, ORAI2, PCNX4, TMEM115, PTTG1, CMTR2, TNRC18, SRGAP1, AHCY, SMC1A, FBLN1, MT-ND3, DELE1, TYMS, RPL17, MMRN1, HOXB6, PDLIM3, CASD1, GOLGB1, MARCKSL1, NCOA2, CMSS1, FILIP1, NT5C, OAF, DYNC1H1, NEFM, MFAP2, DCXR, NSF, RBM23, TMEM256, PPP1R17, AK4, RHNO1, LPP, H1-5, CDK14, GNPAT, TLE5, AKAP9, DSP, SRSF5, OTULIN, VEPH1, GNB1, ANXA6, RPSA2, LY6H, TMEM245, PDLIM7, ARHGEF10, CDH11, ZNF775, NRIP1, CUX1, PALLD, NSG2, CMTM3, FAM43A, MASP1, PTPN11, ZHX1, PPP1R1A, OSBPL1A, UNG, CLTC, FHL2, EBF1, DRAXIN, TRIO, ZMYM4, NEUROD6, SLC2A1, CALD1, RHOU, MYADM, CMTM8, CHORDC1, RBM12B, CDKN2D, KLHL24, CERT1, ING2, VEGFB, CADM2, TAF7, ZFHX3, SORBS2, EIF5, JAG1, PCSK7, SERPINB6, MACROH2A2, H2AC18, CRACR2B, RNMT, COP1, COL6A1, MXD4, TRIT1, FBXO11, SERPINF1, DUSP1, MOSPD3, AFAP1, HSPB1, RAB13, MT-ATP6, RGCC, FIGN, C4orf46, ZCCHC9, ZRANB2, SPRY2, SCAPER, BTG3, KRABD5, RGS3, PCP4, TAGLN3, IER5L, TMEM35A, MAML3, GMDS, SFT2D2, HJURP, SIGIRR, MED20, PTPRG, RLIM, COL2A1, ZNF254, ZC3H13, FKBP10, PAQR4, FYN, ASF1B, APCDD1, CBX6, GDAP1L1, DNAJC9, SIX1, BCL11A, PCNX1, MT-ATP8, CSRP2, TSPAN14, MAP3K2, CELF2, PCSK9, CRABP2, KRT8, ADAMTS9, CNMD, POLA2, CKS2, ZBTB41, PEG10, DCHS1, BCKDK, NR3C1, SERINC1, CADM1, CCNB2, TOR1AIP1, FEZF2, PKDCC, NRXN1, TACC2, EHD4, CRABP1, REV1, HOXB2, NCLN, LINGO1, MAB21L1, SNCG, MAD2L1, BTBD3, IPO8, SGO2, CDH6, MCM3AP, VPS13C, LBR, IFNGR2, ATMIN, DNER, SDF2L1, DR1, CDCA4, UBE2C, FEZ1, PDS5A, ATP6V1H, NR2F6, FOS, PAK1, FZD3, FRMD4B, CELSR2, RB1CC1, BARD1, PRRX1, C5orf15, BARHL1, NPPC, CDC42BPB, RGS5, TET2, CDC20, PATZ1, SLBP, CLOCK, MID1IP1, ARX, CCND1, STX2, GNG3, PRR4, SIPA1L1, CMIP, PLEKHA5, AFF4, RAB6A, APOC1, CDO1, SIX2, MLLT10, SPOCK3, DCAF10, FOXD1, CD320, SLC18A3, KLHL35, NCALD, CKS1B, TCF4, MIMS2, CHD2, CALM2, JARID2, ZNF236, KIDINS220, RAB22A, CELF3, SLIT3, ARL4C, MEX3B, PA2G4, PRPF8, UBL3, RHOT2, PAPPA, DNAJB9, MAFF, TMEM259, ACLY, ERG, CXCR4, CTSC, BMPR2, ABI2, PTH1R, GPM6A, TEAD1, SEZ6L2, OLIG2, MACF1, DDX39B, RPL38, RSRP1, SHISA2, GPR108, AKAP13, DAB2, CCNI, WNT7B, AKT2, CNTN2, PNRC2, PPM1D, CHD7, DHX40, ATF1, ZNF638, KIF22, TGOLN2, KPNA2, IAH1, MEOX2, PAK3, QPRT, SERTAD1, CNOT1, FST, SNAP25, FOXP1, TPI1, CNPY1, PAX1, NHLH2, DCN, KLF7, RASSF8, IGF2, CNP, FKBP5, HOXA6, C22orf39, HEBP1, DBF4, RYK, INPP5F, NCK2, MAFG, SLC35A1, CALM1, IDH1, FAM222B, SCARF2, BTBD7, MSL3, SMC4, SLC38A10, HES6, C14orf132, ARRDC3, LEPROT, SEC61A1, BRMS1, ZDHHC21, EHBP1, NLGN4X, NDUFAF1, PTN, MSX1, ITM2A, AFDN, RXRB, TSPYL1, RAB33A, HES4, CNST, DUSP6, ABCA1, NISCH, LRP12, EFNA5, TUBA1B, IPO5, MAP1B, ATP2B4, PUS1, OXA1L, BRD9, MSI2, ISYNA1, CREB3, CYCS, MRLN, FOXP4, CTXN3, APOL4, NEU1, SEL1L, IVNS1ABP, ARMCX1, SIX3, S100A11, PUM1, NF1, KMT5B, SOX5, CPEB4, GSTP1, TFAP2B, OFD1, ZNF48, MEX3C, SHISA3, RND3, AXIN2, ELN, RND2, GJC1, COL4A2, PLS3, PCNA, FEN1, MYLIP, FAT4, HNRNPA2B1, PDPN, ANKS3, BAG3, JAM2, KANSL1, SF1, ENKD1, URI1, LAMB1, MLXIP, PPP1R15A, SOX11, DTX4, GNG11, ZEB2, IGFBP5, UBA6, IGSF9, PFN1, STAT3, EXOC5, TPPP3, CUL3, CDC27, SERP2, ZNF462, HOXA5, RNF187, RBMS3, THSD4, CNIH2, TTC17, KLHL20, MIB1, TMEM38B, HMGCR, SPTBN1, MAPK10, SPINT2, NOVA2, SESN3, ARHGAP21, NSG1, KNOP1, ZCCHC17, PPA2, SLC17A6, PNRC1, DMTF1, ZNF708, COL6A3, WAC, FBN2, DHFR, MEIS1, PAX3, METRN, SYT1, APBB2, F2R, NTM, SOSTDC1, NUAK2, ST7, MAPK8IP1, TCF7L2, HOXD3, CAVIN1, SLC16A3, ADNP, AGO1, DACT3, CLU, RBFOX3, POU2F2, KHDRBS3, SLC6A8, PDIA3, SCRT2, ZNF519, BNC2, CHKA, SMARCA1, ERBB4, NDRG2, ARL4A, OGA, MYCBP2, IGF2BP1, UPF2, FRA10AC1, SPHK1, BAZ2B, CENPF, TSPAN7, RAB8B, ATP1B1, ACTR1B, SAMD1, POLR1G, CKB, TSPAN11, CTNNA1, TGFBI, KLC2, PPFIA1, MECOM, HBG1, NEDD4L, SOWAHC, TTYH1, TK1
Column: vdaf016_suppl_supplementary_table_s5.xlsx-GSE155121-Gene

Paper: PMC12046312 (part 3 of 3)
